Source: Rummagene, which extracts columns of genes from supplementary tables. Genes are given as human symbols even where the study used another organism, and not in the table's order.

Genes (7): ACTB ANXA5 CD9 DIS3L2 GAPDH GOLGA2 TSG101
Column: pnas.2526318122.sapp.pdf-2-Target

Paper: PMC12745716
